Source: Rummagene, which extracts columns of genes from supplementary tables. Genes are given as human symbols even where the study used another organism, and not in the table's order.

Genes (5): FNDC5, GSTZ1, QSOX1, SIRT6, SLC27A5
Column: DataSheet1.docx-0-Molecules_proteins; DataSheet1.docx-0-Feedback_mechanism; fphar-14-1207496.pdf-2-Molecules_proteins
Caption: Click here for additional data file

Paper: PMC10282186
